Paper: PMC8143464
Source: Rummagene, which extracts columns of genes from supplementary tables. Genes are given as human symbols even where the study used another organism, and not in the table's order.

Column: biomolecules-11-00622.nxml--Gene
Caption: active site interfaces or hotspot in these IRDS protein tertiary structures, are listed in **Table 2**  Residues defining the pharmacohpore model for STAT1, PLSCR1, BST2, EIF2AK2, HSD17B1, IFIH1, IFIT1, IRF7, MX1, MX2, OAS1, OAS3 and OASL genes, generated from the crystal structures or predicted using the homology modelling approach using the MOE (Chemical Computing Group Inc., Montreal, QC, Canada) packageSTAT1IRF7PLSCR1BST2EIF2AK2AMPNPHSD17B1IFIH1IFIT1MX1MX2OAS1ATPOAS3OASL
Genes (14): ATP8A2 BST2 EIF2AK2 HSD17B1 IFIH1 IFIT1 IRF7 MX1 MX2 OAS1 OAS3 OASL PLSCR1 STAT1
